Paper: PMC12846501
Gene lists read by software from the paper's tables and supplementary files (Rummagene). Names were converted to human gene symbols, whatever the organism studied; row order is not kept.

Column: viruses-18-00066.nxml-Table_1-Gene_Product
Genes (5): ATF1, IL10, CREB1, FOS, STAT3
